Paper: PMC10682272
Gene lists read by software from the paper's tables and supplementary files (Rummagene). Names were converted to human gene symbols, whatever the organism studied; row order is not kept.

Column: 18_2023_5027_MOESM4_ESM.xls-differential_gene_expression-gene_id
Caption: thermogenesis, whole-body energy expenditure under ambient conditions (25 °C) was not significantly different (Fig. **S4**)  Supplementary file4 (XLS 56 KB)
Genes (64): ABCA10, ABCA6, ABCA9, AMIGO3, B2M, BACH2, C11orf96, CEBPD, CHST7, CTU1, DCP2, DEFB132, DEPP1, EFNA1, EGR1, EGR3, EREG, ETV4, FAM13C, FAM217B, FOXC1, GABARAPL1, GALNT15, GAS2L2, GRAMD1B, IER2, IER3, IER5L, IL13RA2, IL7R, KCND3, KCNQ3, KRT16, KRT18, LGR4, MAB21L3, MAMLD1, MDM4, MFSD2A, MOGAT1, MRFAP1, MTURN, NDUFC2-KCTD14, NKAPD1, NTN4, OSGIN2, OVGP1, PRG4, PTGES3L-AARSD1, RBM38, RBMS2, REPS2, TMEFF1, TNFSF10, TREX2, TSN, TUBB6, TWIST1, UBALD2, VCAM1, ZFPM1, ZNF138, ZNF358, ZNF678

Column: 18_2023_5027_MOESM4_ESM.xls-differential_gene_expression-gene_name
Caption: thermogenesis, whole-body energy expenditure under ambient conditions (25 °C) was not significantly different (Fig. **S4**)  Supplementary file4 (XLS 56 KB)
Genes (65): ABCA10, ABCA6, ABCA9, AMIGO3, B2M, BACH2, C11orf96, CEBPD, CHST7, CTU1, DCP2, DEFB132, DEPP1, EFNA1, EGR1, EGR3, EREG, ETV4, FAM13C, FAM217B, FOXC1, GABARAPL1, GALNT15, GAS2L2, GRAMD1B, IER2, IER3, IER5L, IL13RA2, IL7R, KCND3, KCNQ3, KRT16, KRT18, LGR4, MAB21L3, MAMLD1, MDM4, MFSD2A, MOGAT1, MRFAP1, MSANTD3-TMEFF1, MTURN, NDUFC2-KCTD14, NKAPD1, NTN4, OSGIN2, OVGP1, PRG4, PTGES3L-AARSD1, RBM38, RBMS2, REPS2, TMEFF1, TNFSF10, TREX2, TSN, TUBB6, TWIST1, UBALD2, VCAM1, ZFPM1, ZNF138, ZNF358, ZNF678
